Paper: PMC3804442
Gene lists read by software from the paper's tables and supplementary files (Rummagene). Names were converted to human gene symbols, whatever the organism studied; row order is not kept.

Column: MI2013-890706.nxml--Cytokine
Genes (10): CCL2, IL10, IL13, IL17A, IL1B, IL2, IL4, IL5, IL6, IL7
